Paper: PMC2359995
Source: Rummagene, which extracts columns of genes from supplementary tables. Genes are given as human symbols even where the study used another organism, and not in the table's order.

Column: 6603563x1.xls-spreadsheet-Unnamed_14
Caption: Click here for additional data file
Genes (381): ABLIM2, ACADL, ACTN1, ADAM7, ADAMTS17, ADARB2, ADCK1, ADCY2, ADGRF5, AFDN, AGR3, AGXT2, ANO3, ANXA11, AOPEP, AP3B2, APC, ARAP3, ARFGEF1, ARHGAP23, ARHGEF7, ARL8B, ARV1, ASIC2, ATF7IP, ATP2B2, ATP8B1, B4GALT6, BACH1, BCAR3, BCHE, BET1, BFSP2, BIRC6, BRCA2, BRINP3, BTNL2, C1GALT1, C2CD5, CACNA1B, CACNA2D1, CACNA2D3, CAPRIN2, CBFA2T2, CCDC50, CCDC91, CCN6, CD82, CDC40, CDH1, CDH2, CDH7, CDH8, CDK6, CELF3, CERS6, CETN3, CFAP52, CHD7, CHST9, CLDN14, CNBD1, CNOT4, CNTN5, CNTNAP2, COBLL1, COG3, COL15A1, COP1, CPLX2, CPQ, CPT2, CRB1, CREB5, CRTAC1, CSMD1, CSMD2, CSMD3, CST4, CTBP2, CTDP1, CTIF, CTNND2, CWC27, CYFIP1, CYP46A1, DAPK1, DCAF5, DCAF6, DCC, DGKB, DISP3, DNAH11, DNAH2, DNAJC10, DNM3, DOCK10, DOCK8, DPP10, DSCAML1, DYM, DYNC1I2, DYNLRB1, EED, EGFR, EPB41L1, ERBB2, ERBIN, ERG, ERI3, ESR1, ESRRG, ETV1, FADS3, FAF1, FBN2, FBXL17, FCRL1, FER, FGD4, FGFR2, FHAD1, FNDC3B, FRMD4A, FRMD4B, FTMT, FUT8, GABRG1, GAREM1, GCNT2, GLDC, GLIS1, GNAI1, GPR107, GPR157, GPR39, GRIK2, GRIK3, GTF2I, GUCY1A2, HAVCR2, HECW1, HPCAL1, HPSE2, HS3ST3A1, ICA1L, ID2, IGF1R, IGSF21, IL1R2, IMMP2L, IMPA1, IQCE, IRX6, JAK2, JAKMIP2, JARID2, KALRN, KCNB1, KCNB2, KCND3, KCNT2, KHDRBS3, KIRREL3, KLHL1, KRAS, KSR2, L3MBTL3, LBX1, LINGO2, LOXHD1, LPP, LRATD2, LRFN5, LRMDA, LRP2, LUZP2, LYZL2, MAGI1, MAGI2, MAP2, MAP2K4, MAP3K14, MAP4, MAPK4, MAPKAP1, MARK1, MARS2, MBD2, MBNL1, MCTP1, MED13, MED30, MEF2C, MGST3, MLH1, MLLT3, MLN, MMP16, MRC1, MRO, MSH3, MSRA, MYB, MYC, MYCN, MYLIP, MYLK, MYNN, MYO3B, NBN, NCK2, NDUFAF6, NDUFB3, NDUFS4, NEK10, NFAT5, NGF, NIBAN2, NID1, NIPBL, NKD1, NLN, NPHP3, NPL, NRG1, NTNG2, NUP133, NXPE3, OAT, OGDH, OLFM1, OXCT1, PACRG, PAM, PAPPA, PARD3B, PARP8, PCDH9, PCGF5, PCLO, PCNX1, PDE4DIP, PFDN4, PHACTR3, PHLPP1, PKHD1L1, PKNOX2, PLEKHA5, PLXNC1, POLK, POTEA, POU2F1, POU3F1, PPFIA2, PPP1R14C, PPP1R1C, PPP1R9A, PRKCA, PRKCE, PRKDC, PRKG2, PSD3, PTCD1, PTCH1, PTK2B, PTPN12, PTPN3, PTPRD, PTPRO, PTPRU, PTPRZ1, QTMAN, RAB11FIP3, RAB27B, RABEP1, RABGAP1L, RANBP6, RAPGEF6, RASA3, RB1, RELN, RGCC, RGS18, RGS7, RIC3, RIMS2, RND3, ROPN1L, RPH3A, RPS6KC1, RSPO2, RUNX3, RYBP, RYR2, SALL3, SATB2, SCFD1, SEC11C, SEMA3D, SEMA5A, SGIP1, SH3BGR, SKAP2, SLC15A4, SLC22A23, SLC25A24, SLC26A7, SLC4A4, SLC4A5, SLC8A3, SLC9A1, SLCO1C1, SMAD3, SMAD6, SMARCA2, SNAI2, SNRNP48, SNRPN, SNTG1, SNX13, SNX29, SNX30, SOCS6, SOX14, SOX17, SOX5, SRGAP3, STARD10, STIM1, STK31, STK32B, STXBP5L, SUGCT, SULT1C2, SVIL, SYNE3, SYT6, SYT9, TANK, TBC1D1, TBL1XR1, TDRD7, TEKT4, TGFB2, TIAM2, TLE3, TMPRSS11F, TNS3, TSC22D2, TSPAN8, TSPAN9, TUSC3, UBE2H, USP34, USP46, VAC14, VDR, VLDLR, VWC2, WDR7, WDR72, WDR82, WWC1, XCR1, XRCC4, XYLT1, YAE1, ZBTB10, ZBTB9, ZFHX4, ZMIZ1, ZNF281, ZNF385B, ZNF407, ZNF423, ZNF595, ZNF618, ZNF622, ZNF804A, ZNHIT6
